Paper: PMC7823074 (part 1 of 7)
Gene lists read by software from the paper's tables and supplementary files (Rummagene). Names were converted to human gene symbols, whatever the organism studied; row order is not kept.

Column: ciaa751_suppl_supplementary_table_3.xlsx-Up-reg_in_TB-only-Ensembl_ID
Caption: response to TB and that this effect is already present in individuals with IH. **Supplementary Table 3**  Click here for additional data file
Genes (284): CD86, PARP14, CLEC4D, FFAR3, TMEM140, GBP2, CPVL, TRIM6, TLR7, RMI2, PRRG4, TIFA, KLHDC7B, TOR1A, BAIAP2L1, GALM, NT5C3A, STAT1, CNIH4, BTN3A1, TMEM150B, CCR1, ANKRD22, OASL, TBC1D8, FAM8A1, MAFB, IDH1, P2RY14, FAM20A, FMNL2, MTHFD2, H4C8, FBXO6, VCAN, CDC42BPA, IFI44, CLEC1B, H3C4, APOL2, ACP2, BTN3A3, TRIM22, IFI44L, RNF213, PDCD1LG2, BATF2, ERP44, SAMD9L, APOL6, IFIT5, CYREN, ATF3, C1QA, DHRS9, H2BC5, BAK1, TMT1B, TNFAIP6, FHDC1, TCN2, RNF114, FLVCR2, FBXL5, C1QB, GBP5, IL27, SRBD1, SCO1, ISG15, CD36, GASK1B, APOL4, STAB1, RCN1, CCDC194, CCR2, C1QC, ATG3, EIF2AK2, TRIM38, SLC49A3, RIGI, YPEL4, GIMAP4, SQOR, SERPING1, CACNA1E, IFIT3, SPATS2L, B2M, DNAH17, DUSP3, KCNJ15, NMI, CARD16, MS4A6A, TMEM268, LMNB1, GAS6, CD274, SCARB2, TGM2, NTNG2, C2, CC2D2A, LGALS3BP, AIM2, CFAP97D1, FGD2, SP140, IFI16, TRIM69, XAF1, ZCCHC9, CASP1, TFEC, CCRL2, GBP3, SAMD4A, OTOF, TAP1, LYRM1, ITGA7, MMP8, FAM111A, DAPP1, CSF1, GLRX, SAT1, GBP4, UBE2L6, TLR5, IGF2BP3, UBE2A, MILR1, SEZ6, TIMM10, CLEC12A, DTX3L, SMCO4, IRF7, GCH1, NUB1, ACO1, CASP10, PANK2, RTP4, WDFY1, GK, BTN2A2, SLITRK4, CMTM3, VAMP5, KYNU, CASP4, EXOC3L1, VRK2, KIAA1958, PARP11, CD33, SMARCD3, MOV10, IFI27, KLHDC8B, GRAMD1B, IFIH1, IFI6, CALHM6, H2BC21, SAMSN1, MCTS1, LHFPL2, EPSTI1, WSB1, DDX60L, NUPR1, LY6E, ETV7, C3AR1, CD300C, IL31RA, CHMP5, PSTPIP2, CETP, TRIM5, GBP1, GPR27, SP100, CYBB, FCGR1A, LAP3, SIGLEC1, PSME2, PLAC8, H1-0, POLB, BLVRA, CCDC71L, CASP7, GADD45B, CTSL, CMTR1, SMTNL1, MS4A4A, RNF175, TOR1B, TRAFD1, HGF, SIGLEC16, RAB12, DYNLT1, SEPTIN4, CYSLTR1, SCIMP, RAB8A, FBXO39, PRR16, PTGFR, H2BC18, LOC124904411, CREG1, RSAD2, IFI35, CD300E, ZCCHC2, SLC24A4, RUFY4, LMO2, H2AC13, SAMD9, GSTO1, MSR1, TNFSF13B, DISC1, JAK2, PLA2G4A, ZNF438, STAT2, FGF13, SDC3, DDX60, GRIN3A, TMEM106A, TAP2, OAS1, PHF11, TRIM56, FRMD3, TRIM25, MR1, RAB34, LIPM, CIMAP1B, SOCS3, IFIT2, DRAM1, CMPK2, STOML1, PARP12, OAS3, SCARF1, APOL1, FAM110B, BST2, CDCP1, LONRF3, LYZ, CLEC2B, IL15, EIF4E3, TNFSF10, ZNF684, MT2A, GBP6, ZBP1, CDH23, RAB13, NRN1, PLSCR1, ASPHD2, PARP9, MARCHF1, SESTD1

Column: ciaa751_suppl_supplementary_table_3.xlsx-Up-reg_in_TB-only-Gene_Symbol
Caption: response to TB and that this effect is already present in individuals with IH. **Supplementary Table 3**  Click here for additional data file
Genes (286): TNFSF13B, SDC3, H4C4, GADD45B, IL15, LGALS3BP, CD86, DTX3L, RAB13, SAMD9L, CYBB, VCAN, CC2D2A, CHMP5, RAB12, ANKRD22, TLR5, CDCP1, MMP8, STOML1, ETV7, SAMD4A, H2AC13, NCAPH2, GASK1B, SLC24A4, CASP1, KLHDC8B, PHF11, MS4A4A, TCN2, TRIM56, RUFY4, DRAM1, FGD2, ZCCHC2, IFI44, IFI44L, GRAMD1B, RNF175, ATG3, PLA2G4A, ACP2, GIMAP4, DAPP1, TOR1B, ZNF684, STAT2, CCR2, FBXO39, IGF2BP3, STAT1, IFIT3, SCO2, TMEM268, C1QB, SLITRK4, TAP2, MTHFD2, IFI27, H2BC5, PANK2, UBE2A, GSTO1, CASP4, DYNLT1, H1-0, MAFB, CASP7, SRBD1, RNF114, RMI2, CCRL2, APOL2, EIF2AK2, MARCHF1, LMO2, GALM, FBXO6, HGF, BST2, MSR1, LYRM1, DHRS9, ASPHD2, CETP, CD274, PSTPIP2, TMT1B, SEZ6, H3C4, MOV10, NUB1, CD300C, FGF13, PARP9, PRRG4, ACO1, SPATS2L, TFEC, SOCS3, ZCCHC9, SESTD1, ERP44, WDFY1, TRIM38, IFI35, TMEM106A, APOL4, LAP3, NUPR1, DUSP3, IL31RA, C1QC, TOR1A, ATF3, APOL6, NRN1, SP140, C2, BAK1, CMTR1, GBP3, TAP1, BLVRA, POLB, MR1, IL27, TLR7, GLRX, FHDC1, DISC1, UBE2L6, CLEC1B, TRIM6, BTN3A3, FFAR3, SCO1, TRIM22, SCARF1, CMPK2, CCDC71L, GPR27, RSAD2, AIM2, TIFA, LONRF3, SIGLEC1, SMTNL1, CMTM3, FMNL2, S1PR3, PARP14, DNAH17, C3AR1, TRIM69, GBP1, CCR1, CASP10, CREG1, BTN3A1, H2BC21, SAT1, PDCD1LG2, CARD16, CLEC2B, KIAA1958, CDC42BPA, BAIAP2L1, TNFAIP6, TMEM150B, FAM8A1, FBXL5, RTP4, KLHDC7B, CD300E, LIPM, SCIMP, SMCO4, TGM2, TNFSF10, GBP6, PLAC8, TRIM5, OAS3, CYREN, MILR1, IDH1, JAK2, CACNA1E, TRAFD1, WSB1, IRF7, FAM110B, SMARCD3, TIMM10, PARP11, SQOR, SIGLEC16, RCN1, GBP2, GBP5, ZNF438, PSME2, SCARB2, EPSTI1, DDX60L, TBC1D8, GAS6, CYSLTR1, APOL1, IFIH1, TMEM140, CD33, PLSCR1, ZBP1, SEPTIN4, CTSL, FCGR1A, TRIM25, GK, C1QA, KYNU, PARP12, CIMAP1B, DDX60, B2M, MS4A6A, CLEC4D, SAMD9, ISG15, PRR16, CDH23, RAB8A, KCNJ15, MCTS1, H2BC18, VRK2, OASL, FAM111A, IFIT2, GBP4, LHFPL2, LYZ, IFIT5, CNIH4, RIGI, IFI16, EXOC3L1, SP100, EIF4E3, IFI6, LMNB1, NT5C3A, CD36, CFAP97D1, ITGA7, MT2A, XAF1, NTNG2, FRMD3, SERPING1, NMI, GCH1, OAS1, STAB1, VAMP5, SAMSN1, H4C8, CSF1, LY6E, RAB34, YPEL4, FLVCR2, CLEC12A, P2RY14, SLC49A3, GRIN3A, CPVL, FAM20A, OTOF, CALHM6, PTGFR, BATF2, BTN2A2, RNF213

Column: ciaa751_suppl_supplementary_table_3.xlsx-Down-reg_in_TB-only-Ensembl_ID
Caption: response to TB and that this effect is already present in individuals with IH. **Supplementary Table 3**  Click here for additional data file
Genes (68): PACSIN1, DPF3, CCR9, MAP3K14, CTCF, UBQLN4, COLEC12, KIF21B, UBAP2, MAP7, ITPKB, CAMK1D, ZNF398, RPS6KA2, TTC22, TP53INP2, PRR12, NPIPA1, SPIB, KCNG1, TLE1, PRPF8, TNFRSF9, IL2RB, COQ8A, MEGF6, CYFIP2, UBTF, SMARCC1, FAM43A, CHAD, NUMA1, LOC124902694, RFTN1, SPTAN1, DHCR7, B3GNT7, MAP4K1, GPR157, CXCR3, THRA, PRXL2B, OLFM1, DNAH10, CNNM3, CABIN1, LDOC1, ZFP64, RPA1, ARHGEF9, GOT2, SKI, GABPB2, DHRS3, MAGED1, SIN3A, PDGFB, CALM1, BHLHE40, PITPNC1, PRKDC, IL16, RNF44, FAM168B, TOB2, CCDC92, MGAT5, ESYT1

Column: ciaa751_suppl_supplementary_table_3.xlsx-Down-reg_in_TB-only-Gene_Symbol
Caption: response to TB and that this effect is already present in individuals with IH. **Supplementary Table 3**  Click here for additional data file
Genes (70): UBTF, TNFRSF9, CABIN1, SPTAN1, LDOC1, SMARCC1, PACSIN1, SKI, ZNF398, RPS6KA2, PITPNC1, GABPB2, ZFP64, TTC22, DHRS3, OLFM1, CHAD, MAP3K14, ITPKB, PRPF8, IL2RB, B3GNT7, GOT2, BHLHE40, MGAT5, PRKDC, CNNM3, COQ8A, NUMA1, COLEC12, FCGBP, GPR157, CALM1, PDGFB, RNF44, TLE1, KCNG1, MAP4K1, DGKK, CYFIP2, FAM43A, DNAH10, CTCF, MAGED1, CCDC92, FAM168B, TOB2, DHCR7, PRXL2B, CXCR3, RFTN1, NPIPA1, PRRC2B, DPF3, RPA1, MAP7, SPIB, TP53INP2, IL16, MEGF6, CAMK1D, ESYT1, ARHGEF9, UBQLN4, SIN3A, KIF21B, PRR12, CCR9, THRA, UBAP2

Column: ciaa751_suppl_supplementary_table_3.xlsx-Up-reg_in_DM-only-Ensembl_ID
Caption: response to TB and that this effect is already present in individuals with IH. **Supplementary Table 3**  Click here for additional data file
Genes (512): COX6B1, MRPL51, UROD, C12orf57, TIMMDC1, RBX1, CCDC167, SERGEF, ROGDI, ELOB, HBQ1, TOE1, RPS21, NAA38, RPS6, UNG, CD3D, USE1, MYL12B, RPL24, PNP, RPL21, FBXO2, LSM3, UFC1, SMIM26, VPS72, COX6A1, NFU1, PLIN2, GADD45GIP1, NUDT1, R3HCC1, GPR18, PSMG2, PSMA5, RACK1, SURF2, TMEM219, RPL35, EIF3H, RPS16, SCAND1, MRPS34, RPL30, NGDN, ABT1, LSR, BRIX1, EIF3K, HLA-DPB1, FAU, POMP, PRDX4, NDUFB11, SELENOW, PTPRCAP, NCBP2AS2, RPL6, SNRPD2, RPL18A, PSMC3, SAT2, TBCB, SNRPG, RPS18, RPL15, TMSB10, RNASE2, APOL3, NDUFB2, TXNL4A, PQBP1, RNF181, GTF3C6, EIF5AL1, TOMM22, JMJD4, RPL36AL, NDUFB10, POLE4, RPS12, POLR2J, MCTS1, SSR4, BLOC1S1, STX8, FASTK, RPS28, RNASEH2C, RPS3, POLR2L, ATP5MJ, RPL41, NDUFS4, EI24, MYG1, PTMA, NBDY, DXO, FBXO25, PTTG1, SS18L2, AKR1A1, GIMAP5, CLEC11A, AP2S1, RPL5, TCEAL3, PRDX6, TRMT112, PAXX, MRPS23, MRPL12, TMEM208, PSMD9, MRPL54, BLVRA, ATP5F1C, CCT7, ATP5F1A, UQCRQ, MRPL57, ATP5F1E, GYPC, GIMAP7, ERH, COPZ1, NABP2, SNRPC, MT1X, NDUFAF8, RPL36, TEX264, ECI1, THYN1, DNAJC17, UBL5, EMC3, HLA-DRA, CD48, ETFB, RPL14, RPL35A, THOC3, MRPS5, BLVRB, MRPS11, SF3B5, LSM5, MGMT, UBXN1, MGST3, S100A10, KARS1, OARD1, CES4A, ECH1, ATP5MF, NDUFA9, BTF3, RPL3, RPL27A, HCST, WNT10B, FUNDC2, GSTK1, BABAM1, NSA2, AIP, ATP5F1D, ARFIP2, PRPF31, COX14, SIT1, EIF4EBP1, LSM4, PTRHD1, SNRPA, MCUB, BAX, DGCR6L, PPIA, PSMC2, RPS15A, MYL4, TFPT, TMEM141, SLC25A5, CDK5, NDUFA2, UQCR11, ATP5MC3, AKT1S1, SPAG7, FDFT1, PRMT1, POLR2F, TMEM205, POLR1H, CENPX, COX5A, NAXE, RPL29, CALHM6, TOR3A, COA3, MRPL55, RPL7A, YBX1, PYM1, BRK1, RPS15, NACA, PPP1R3F, RPL8, FDPS, RPL28, UXT, RPL10A, PLAAT4, PTMS, SNF8, UBXN6, ATP5PD, MPLKIP, SSR2, FXYD7, RPS27, PFDN2, RPA3, RNF7, MRPL18, UQCRH, RPL26, RPL37A, RPS20, FIS1, LCN2, HAX1, RPS11, NDUFA12, NDUFAB1, COMTD1, FCER2, COA6, RPS2, THOC6, TIMM9, UBA52, NUDT2, FAM50A, COX16, UQCR10, LY6G5C, DYNLL1, RPL34, RASSF7, ICAM2, RILP, ZNF688, MRPL2, SERF2, RPL37, AP1S1, BATF, TIMM13, PFDN5, GSTO1, NXT1, IL17RC, RPS25, COX4I1, RPLP1, GCHFR, POLR2I, SMIM24, RPS9, BCL7C, TLE5, NDUFA3, FUOM, HLA-DMB, TSR2, COX17, GALT, TARBP2, MRPL37, DBI, SSBP1, RPL19, EIF3I, MRPL14, TRAPPC2L, MRPL33, CD79B, GZMM, MRPS15, YIF1A, TMEM160, MICOS13, HMBS, HLA-DMA, ATP5MC1, CAMP, ATP6V1F, ALDH1A1, NDUFB4, C21orf58, NME1, ZNF358, ATP5MC2, CD52, PSMB5, SHARPIN, THAP11, DPM3, OST4, HIGD2A, FN1, RGS10, NDUFA1, MZT2A, PSMC5, RPLP2, POP4, WDR83OS, SNTA1, LANCL2, CIB1, FBL, UQCC2, HMGN3, NOAZFP, PRDX1, PIGC, ETV7, SEC61B, SNRPD3, CWC15, OPTN, SEC61G, RAN, MRPL21, ROMO1, ERGIC3, ATP5MG, SRP14, INO80B, RAD23A, KCTD17, MRPL52, EIPR1, CISD2, PPA1, WDR18, WDR70, CCNB1IP1, LSM2, RPL27, BANF1, CSTA, LAMTOR2, TMEM134, RNF113A, DPM2, RPL12, SOD1, RPS10, SELENOH, LTB, DDX56, CCDC12, GLRX3, ANAPC11, CIAO2B, UBAC2, SLIRP, SNAPIN, ELOC, SMDT1, NR2C2AP, RPS14, HINT1, NDUFS6, EDF1, RPS27A, PMVK, MTLN, DNPH1, GUK1, CCDC85B, MRPL43, RRP9, PRDX2, NDUFB9, PHB2, C1QBP, EXOSC1, TMEM147, RPL39, MRPL4, RPS29, ZNF428, GTF2A2, CRISP3, COX7A2, RPS5, ATOX1, RFC4, MYL6, CEP89, FAAP20, PCNA, ELP5, NDUFB7, HINT2, NDUFS8, COX7C, DNAJB2, ADSL, PSMB2, ALKBH7, RPL38, PBDC1, SPCS1, DPY30, LTF, RTRAF, EIF3F, NDUFA11, PSMB4, ABHD14A, RPL32, BBLN, PSMB6, HAGH, RPL11, COX7A2L, DGUOK, AKR7A2, FAM174C, TMEM258, PFDN6, SNX22, GRHPR, MRPL23, S100A4, RPL10, PSME2, COMMD4, EIF5A, VAMP8, NUBP1, ERP29, COMMD6, PARK7, RETN, COPS9, COXFA4, MRPL34, COA4, RPS13, TESC, EIF3G, TRIR, CCDC124, RPS8, COX5B, ANAPC5, EMC4, IDH3B, PA2G4, FLAD1, ARL2, DUSP23, ECE2, VAMP5, RNF187, RPL13A, CUTA, HDGF, CHCHD2, LRRC23, MRPL36, ANKRD22, MRPL24, ATRAID, C19orf53, PPP1R14B, RPL18, PRDX5, HLA-DPA1, PSMB1, RPS19, TOMM7, TMED3, NDUFS5, PIH1D1, MRPS12, STX18, SELENOM, COPS6, RPSA, AHSP, OLFM4, RPL13, CHCHD1, MRPL11, RPLP0, NOP16, GZMK

Column: ciaa751_suppl_supplementary_table_3.xlsx-Up-reg_in_DM-only-Gene_Symbol
Caption: response to TB and that this effect is already present in individuals with IH. **Supplementary Table 3**  Click here for additional data file
Genes (513): GTF2A2, WDR83OS, ICAM2, RPL7A, CEP89, RPL38, PCNA, RPL30, EDF1, HMBS, NR2C2AP, GALT, RPS5, OPTN, EMC3, NDUFA9, CIB1, FDFT1, PRDX5, SSBP1, PTMS, NEFL, PSMG2, GSTO1, MRPL54, RPL37, TMSB10, NAA38, BRK1, BAX, POP4, CCDC124, TIMM9, RPLP0, BLOC1S1, C19orf53, NDUFB7, NDUFS6, NOP16, RPS9, ATP5F1C, PAXX, RPL14, ATP5F1A, RAD23A, RPL12, COA4, ATP5MF, COX17, TRIR, UBAC2, NDUFS8, HMGN3, RPL28, NDUFA3, S100A10, MRPS11, NDUFB10, VAMP5, SELENOM, MYL4, LTF, BANF1, HCST, COMMD6, NGDN, RRP9, NDUFB4, SERGEF, NXT1, GADD45GIP1, PSMB1, RASSF7, KCTD17, COA3, HBQ1, ERP29, PSMC2, COX5B, SEC61B, CLEC11A, IDH3B, BBLN, PTTG1, HLA-DRA, RFC4, RPS27, EIPR1, CDK5, ARFIP2, TMEM208, FASTK, RPL36, LSM4, GZMK, SLC25A5, PTRHD1, MICOS13, ATP5MC3, SMDT1, NDUFAF8, RPL35A, ERGIC3, RPS25, CD3D, EIF3I, NDUFS4, CRISP3, DUSP23, GRHPR, TMEM258, COPS6, BCL7C, KARS1, ATP5PD, ATOX1, COX6B1, COX4I1, MCTS1, C21orf58, C12orf57, LSM3, ZNF428, TLE5, TARBP2, MRPL33, PSMC3, WNT10B, COXFA4, PSMB2, RPL36AL, PYM1, MRPS34, RNF113A, HAX1, RPS13, ZNF688, POLR2F, POLR1H, RNF181, MZT2A, ATP5MG, MRPL21, ADSL, RNF7, ARL2, LAMTOR2, ELOB, DPM2, RPS8, PMVK, MYL12B, UQCC2, MTLN, COX16, CUTA, CCT7, USE1, POLE4, NUBP1, TMEM147, CCNB1IP1, SPAG7, MRPL43, SNRPA, RPL41, PRPF31, RTRAF, CCDC85B, UBXN6, POLR2I, WDR70, AKT1S1, COPS9, FAU, AIP, RPL26, LRRC23, EIF3K, ELOC, RPS28, MRPL14, EMC4, RETN, SF3B5, MRPL37, RPS18, SAT2, EIF3H, CCDC163, SRP14, COX7A2, RAN, RPS10, MRPL34, DBI, DGCR6L, FAM50A, PNP, EIF5AL1, CHCHD2, ECI1, PRDX4, GTF3C6, ATP5F1E, PSMB5, SNRPD2, LSR, UFC1, ROGDI, FBL, GCHFR, BATF, NDUFA12, HLA-DMA, COMMD4, UQCRH, MRPL57, COX14, RPL18A, RPL18, PIGC, YBX1, NDUFS5, GIMAP7, SCAND1, THOC3, MRPS15, FBXO25, RPL37A, ALKBH7, RPL39, RPS11, HAGH, RPL27A, DDX56, SSR4, SIT1, ANAPC11, ECE2, PPA1, GUK1, NSA2, TESC, SEC61G, ETV7, COX6A1, HDGF, LANCL2, SURF2, TMEM219, SMIM24, COMTD1, CAMP, POMP, NME1, UBXN1, SHARPIN, EIF5A, RNF187, BABAM1, PPP1R14B, MYL6, FBXO2, RPLP1, UQCR10, BLVRA, RPS15A, GLRX3, MRPL55, THAP11, FAM174C, RNASEH2C, RPL5, FDPS, LY6G5C, EIF4EBP1, RPS6, RPL10, PSMD9, ETFB, RPL29, PHB2, HINT1, CWC15, MRPS5, SSR2, RPS20, NCBP2AS2, UXT, SNRPC, AP2S1, PTPRCAP, PRMT1, MRPL36, SLIRP, TMEM205, DPY30, MRPL11, LCN2, PRDX1, RBX1, R3HCC1, COX7A2L, ATP5MJ, EIF3F, RPA3, PTMA, MPLKIP, RPL8, NUDT1, RPL13A, ECH1, RPL11, RPL15, DXO, CIAO2B, MRPL18, EIF3G, TRMT112, RPS16, SELENOH, IL17RC, COPZ1, FAAP20, TOMM22, THOC6, RPL3, UBL5, TMED3, PSMB4, RGS10, UROD, PSMB6, NAXE, RPL13, ELP5, HLA-DMB, STX18, THYN1, PFDN2, RPL27, DNPH1, HINT2, ANKRD22, YIF1A, AKR7A2, PBDC1, DPM3, NABP2, SOD1, CCDC12, TOR3A, CALHM6, NDUFA2, FIS1, RPS12, ATP5MC1, RPL32, ERH, S100A4, MYG1, RILP, NACA, TXNL4A, RPS21, VPS72, OST4, PLAAT4, UNG, MGMT, SNRPD3, FUNDC2, SERF2, PRDX2, FLAD1, PSMA5, RPS3, MRPS23, PSMC5, TMEM160, ABT1, TIMM13, TEX264, ATP5MC2, AP1S1, RNASE2, PLIN2, SPCS1, SMIM26, LSM2, MRPL24, NDUFB11, PIH1D1, RPS19, POLR2L, MRPS21, RACK1, TOMM7, MRPL2, GSTK1, RPSA, HIGD2A, RPL24, GZMM, NUDT2, EXOSC1, BTF3, NFU1, RPL10A, RPL34, ABHD14A, FN1, TCEAL3, EI24, FUOM, ATRAID, PPP1R3F, APOL3, SS18L2, SNRPG, PRDX6, CHCHD1, CD79B, OARD1, CD52, SELENOW, PARK7, POLR2J, CSTA, ANAPC5, GYPC, BRIX1, TMEM134, SNTA1, ZNF358, SNAPIN, NDUFA11, RPS14, TOE1, NDUFB2, RPS27A, GPR18, PA2G4, PSME2, ROMO1, MRPS12, TRAPPC2L, RPS2, MRPL52, MRPL51, JMJD4, DNAJC17, NOAZFP, FXYD7, CES4A, FCER2, SNX22, NDUFB9, CCDC167, LSM5, VAMP8, TSR2, BLVRB, ALDH1A1, ATP5F1D, PFDN5, PPIA, TBCB, TIMMDC1, C1QBP, STX8, LTB, RPS29, WDR18, TMEM141, MCUB, SNF8, UBA52, DNAJB2, AKR1A1, MRPL4, PQBP1, RPL21, CISD2, RPL35, COX7C, DGUOK, MRPL12, UQCR11, RPL19, UQCRQ, HLA-DPA1, GIMAP5, MGST3, OLFM4, AHSP, RPS15, COX5A, TFPT, PFDN6, NDUFA1, RPL6, MT1X, RPLP2, HLA-DPB1, CD48, COA6, ATP6V1F, INO80B, NDUFAB1, MRPL23, DYNLL1

Column: ciaa751_suppl_supplementary_table_3.xlsx-Down-reg_in_DM-only-Ensembl_ID
Caption: response to TB and that this effect is already present in individuals with IH. **Supplementary Table 3**  Click here for additional data file
Genes (376): CHST11, EXTL3, KAT6A, PLXDC2, CHD7, FNIP1, FOS, MAN1A1, NEK6, AMPD2, CACUL1, NUP50, SETD1B, E2F3, B4GALT5, SPEN, RHOB, NIN, DAAM2, ZMIZ1, GAB2, XPC, WDFY4, DENND5A, CRKL, PICALM, PPM1D, TET3, GAPVD1, RAD21, APAF1, GRB2, MAP2K4, AHCTF1, SLC45A4, NUP98, CASS4, UBE4B, CAMK2G, NUMB, MAST3, WDR82, TMEM43, SMARCC1, RPRD1B, MED13L, MCL1, KDM4B, ARID1A, CUL3, KLF13, BTN2A1, ARSG, ERN1, TMX4, IRF2BPL, TNFRSF10C, FBXO33, SETX, SLC36A1, SMARCA2, PDZD8, PTPRC, UBR2, RYBP, UPF1, KDM5A, TACC1, KDM2A, PIK3CD, SDC2, PLXNC1, ATP6V1A, USP32, SKAP2, DNMBP, SLA, KLHL5, CHST15, MBP, TLR4, JMJD1C, MAK, CPEB2, ELF2, RMND5A, KMT5B, TRERF1, RAP1GAP2, KIAA0232, NHSL2, CCDC47, CTDSP2, ZNF333, SVIL, NPEPPS, AKNA, VPS8, SLC6A6, STK4, ADGRE2, PARP4, ZNF217, SLC12A6, IL6R, TMEM154, MSL1, MTMR10, FRY, ZZEF1, SNX18, CCNG2, GABARAPL1, FOSL2, PPTC7, NR3C1, AREL1, ST8SIA4, CERT1, TXNRD1, GAB1, SEC14L1, SMCHD1, SLC15A4, WDR91, AGTPBP1, RAPGEF1, SCLT1, TLR6, ABCA1, USP4, PNRC1, GPCPD1, PLCG2, ZNF486, CNNM4, MXD1, SPAG9, SLC8A1, HMGCR, WDR47, CLTC, ITPRIP, SPTY2D1, UBASH3B, PPP4R1, FAM53C, TNRC18, SLC23A2, NBR1, MGAM, GOLGA2, SERINC3, PTPRJ, YTHDC1, NRBF2, MPPE1, PHF20, RIPOR2, SKI, APC, CXCR1, GNAI3, RAB11FIP1, ANTXR2, SSH2, ATP2B4, NCOA1, TMCC3, MAP3K2, ZNF516, GOLGB1, XYLT1, IQCE, ANKRD11, REPS2, RABGAP1, ASAP1, HK2, KLF3, CR1, DNAAF11, PLXNA2, PACSIN2, MAML1, CELF2, RAPGEF2, ZNF652, ZNF592, HERC1, MTMR3, FPR2, IKZF1, IL13RA1, PELI1, RNF145, TRAF6, MAU2, PTBP3, MAP3K5, USP9X, SLC9D1, SETD2, DOCK5, AGO1, ITGAX, LYN, ZNF646, STXBP5, VPS4B, KIDINS220, IRS2, ARHGAP25, MDM2, NIPBL, NCBP3, CTBS, IGF2R, DAPK1, EPHB4, ARRDC3, TPR, DOCK8, OSBPL2, ZNF746, CFAP92, PTP4A3, RIT1, ADGRE3, UVSSA, RTF1, SLC11A1, FNDC3B, BICRAL, ELOVL5, TECPR2, HIPK2, IGF1R, SORL1, FBXL18, CD93, PHF2, PIK3R5, ABR, GLUL, AGO4, CEMIP2, CPD, BCL2L11, TCF20, NOTCH2, FOXN3, STK10, ETS2, THBD, TP53INP2, DHTKD1, BRWD3, CNNM3, C5AR1, CPSF7, STRN, MYLIP, DIP2B, DSC2, OXSR1, CHD2, ANKS1A, NDRG1, ZBTB34, LMTK1, TMCC1, SSH1, RFX2, CXCR2, NSD1, KDM3A, MYO9B, TAOK3, TUT7, KIF13A, KLHL21, BCAT1, LONRF1, KIAA0319, IL1RAP, SEL1L, CUL4B, RELL1, GNL3L, CREBBP, SDCBP, IQSEC1, DNAJC3, CPPED1, KDM3B, RAF1, NIBAN1, THEMIS2, BOD1L1, CDC42SE1, ABHD5, ABHD2, KDM6B, PJA2, H3-3A, PRKDC, PPP3CA, TSC22D3, BICD2, SEMA4D, ZNF426, RAB11FIP4, AQP9, ABCG1, CCDC125, PRKAR1A, NEDD9, LAMP2, USP22, JARID2, KRAS, CBL, ACTN1, NPL, RC3H1, RESF1, ADAM10, WIPF1, IRAG2, ARAP3, ARHGAP26, ITGA5, ARAP1, NUAK2, SLC2A3, MIDN, UBN1, ZNF274, NUP153, CYRIA, PAK2, RCOR1, XPO6, GPAT3, TLE4, CDK19, NOTCH1, TLE3, MYH9, SRPK2, LIPN, PTEN, NCOA2, DUSP1, SNRK, ZNF701, PREX1, MSL2, FAM120B, MEF2D, PELI2, RASSF2, LBR, CSNK1D, JAK1, LRRFIP1, PLEKHG3, QKI, FOXO3, KLF6, THRAP3, MAPK1, IQGAP1, MAP3K3, CCNJL

Column: ciaa751_suppl_supplementary_table_3.xlsx-Down-reg_in_DM-only-Gene_Symbol
Caption: response to TB and that this effect is already present in individuals with IH. **Supplementary Table 3**  Click here for additional data file
Genes (377): PTPRJ, CREBBP, MPPE1, TUT7, DAAM2, ADGRE2, SEMA4D, BICRAL, GAB1, DIP2B, CTBS, LYN, FOSL2, CASS4, ZNF746, MAU2, TMCC1, ZZEF1, PHF2, FOS, BRWD3, PNRC1, MAP3K2, SORL1, MEF2D, IGF1R, JAK1, ZNF274, QKI, SLA, PPTC7, XYLT1, TET3, SEL1L, NOTCH2, STK10, UBE4B, PTEN, RAB11FIP1, BCL2L11, TLR6, RABGAP1, GPCPD1, RHOB, NPL, ANKRD11, KIDINS220, CD93, APAF1, CHST15, RESF1, SLC6A6, LONRF1, ITPRIP, CPEB2, DENND5A, NBR1, PTP4A3, TMEM43, SLC9D1, PICALM, TACC1, FNIP1, CHD7, TCF20, TMX4, ANTXR2, RAB11FIP4, KLF3, MGAM, HK2, NIPBL, DSC2, CXCR2, PPP3CA, ITGA5, AREL1, NSD1, CPPED1, VPS4B, UBN1, ATP6V1A, RAPGEF2, KDM5A, KLHL21, NIN, NIBAN1, STK4, ABR, JARID2, IRF2BPL, FNDC3B, ELOVL5, IRS2, SLC15A4, PLXNA2, MED13L, RTF1, DAPK1, FAM53C, GOLGA2, TXNRD1, THEMIS2, SMARCC1, CCDC125, TPR, PTPRC, SSH1, ADGRE3, PARP4, NR3C1, CLTC, PIK3CD, SPTY2D1, HIPK2, ACTN1, SNRK, AGTPBP1, SSH2, NPEPPS, GRB2, LIPN, MAP3K5, TNRC18, SKI, MYH9, TECPR2, SERINC3, FOXN3, CUL4B, ELF2, WDR82, MAK, BTN2A1, NCOA1, THBD, CTDSP2, ZNF701, UVSSA, MAP2K4, STXBP5, GLUL, CEMIP2, SCLT1, MAST3, IL1RAP, CPD, WIPF1, FAM120B, USP4, RIT1, FPR2, LRRFIP1, ZMIZ1, SETD2, RASSF2, ATP2B4, ARID1A, MAN1A1, SLC8A1, CBL, CERT1, NRBF2, IQGAP1, TSC22D3, TRERF1, MYLIP, SLC12A6, USP22, CDK19, KMT5B, GNAI3, IGF2R, ETS2, AGO4, NUP98, RAP1GAP2, MYO9B, WDR47, TLR4, SVIL, WDFY4, TAOK3, OXSR1, BOD1L1, KDM3B, AQP9, ARHGAP25, NCOA2, MTMR3, MAML1, BICD2, PPM1D, ZNF333, KDM4B, SRPK2, CRKL, SLC23A2, STRN, E2F3, TMCC3, SDC2, NDRG1, EXTL3, SPEN, USP9X, IQSEC1, GAPVD1, TRAF6, MTMR10, ZNF426, NEDD9, ARHGAP26, FBXL18, ABCA1, RAD21, PLCG2, HMGCR, RPRD1B, KIF13A, OSBPL2, SNX18, ZNF217, ZBTB34, CCNJL, KDM6B, SMCHD1, KIAA0319, LBR, ZNF486, ABCG1, ARRDC3, LAMP2, PELI1, JMJD1C, RNF145, RMND5A, SOD2, NHSL2, KLF6, CXCR1, CCDC47, PACSIN2, PRKAR1A, PELI2, CNNM3, UPF1, KIAA0232, THRAP3, ARAP1, KDM2A, PJA2, CPSF7, IRAG2, CUL3, BCAT1, ASAP1, DOCK5, RAF1, XPC, TLE4, RC3H1, MBP, CNNM4, FBXO33, UBR2, SLC2A3, MSL2, AGO1, PTBP3, MAP3K3, TP53INP2, NUMB, RIPOR2, DNMBP, ANKS1A, CFAP92, MCL1, ZNF516, YTHDC1, IKZF1, PREX1, SDCBP, SKAP2, PAK2, PLEKHG3, MSL1, ABHD5, MIDN, DUSP1, AMPD2, KLF13, DNAJC3, ABHD2, RELL1, DOCK8, SLC45A4, SLC36A1, NUP50, PDZD8, CHD2, PLXDC2, ITGAX, ZNF592, SEC14L1, AKNA, NUAK2, NCBP3, IL13RA1, B4GALT5, EPHB4, PPP4R1, FOXO3, UBASH3B, CHST11, PLXNC1, WDR91, TMEM154, PRKDC, APC, GAB2, SETD1B, IQCE, SMARCA2, KRAS, RAPGEF1, CAMK2G, FRY, KLHL5, DNAAF11, CSNK1D, AHCTF1, XPO6, NOTCH1, HERC1, ARSG, TNFRSF10C, SETX, IL6R, TLE3, NEK6, KDM3A, ADAM10, AGO2, RCOR1, GABARAPL1, ERN1, SPAG9, KAT6A, RFX2, MXD1, CCNG2, ARAP3, CYRIA, CDC42SE1, ZNF652, ST8SIA4, ZNF646, GOLGB1, MDM2, REPS2, LMTK1, MAPK1, H3-3A, CACUL1, USP32, SLC11A1, CELF2, DHTKD1, RYBP, NUP153, C5AR1, PIK3R5, GNL3L, VPS8, CR1, PHF20
